Paper: PMC6459963
Gene lists read by software from the paper's tables and supplementary files (Rummagene). Names were converted to human gene symbols, whatever the organism studied; row order is not kept.

Column: Table_3.XLSX-Sheet2-human_gene_name
Caption: genes in unstarved and starved cells, including markers such as Cep164, Rpgrip1l and Ift88 (**Supplementary Table 3**)  Transcript abundance estimates in transcripts per kilobase of exon per million reads mapped (TPKM) for 277 Syscilia Gold Standard (SCGS) genes in all repeats of starved and unstarved 661W cells and hTERT-RPE1 cells  Click here for additional data file
Genes (265): SPEF2 TTLL6 MKKS CLDN2 SPAG17 DNAH5 INPP5E RAB8A PIBF1 IFT54 EFHC1 IFT27 TTLL3 DNAH2 TBC1D7 LCA5 TBC1D30 BBS1 ARF4 SPA17 NPHP4 SSTR3 SHH RSPH1 CEP250 CEP72 SNAP25 GPR161 DNAH6 WDPCP NEK1 PCDH15 DNAAF2 STX3 TUBE1 DNAAF3 EVC2 HTR6 TTK DNAH10 STK38L USH2A ARL13B ASAP1 DNAAF11 AK8 RAB23 DVL1 ODF2 MLF1 ODAD1 NEK4 CBY1 IFT46 RSPH9 IQCB1 TMEM231 RILPL2 RTTN TUBB2B TPPP2 IFT52 SPATA7 DNAAF19 NGFR SUFU B9D1 ROPN1L EXOC5 USH1C TCTN1 DNAH1 IFT57 SNX10 ATXN10 TNPO1 KIF17 NPHP3 DNAH11 DNAAF5 DNAL1 BBS7 AHI1 WHRN ARL3 RP1 DPYSL2 SAXO6 TUBB2A KIF3A GLI3 LZTFL1 IFT81 CEP135 OFD1 CEP41 HTT ZNF423 KIF19 DPCD RP2 AK7 IFT56 TRAPPC9 KIF27 CTNNB1 TUBGCP6 TUBGCP5 MYO7A NEK2 TUBB3 BBS12 EXOC6 PKD1L1 CROCC SYNE2 TUBGCP3 ADCY3 RAB11A MAPRE1 TTLL9 ULK4 PKD2 HYDIN TTC12 TTC8 CFAP100 CCDC28B ARL6 RANBP1 TTC21B PARD3 IFT140 IFT25 CRB3 SASS6 GLI1 SPAG16 MNS1 MAL TRAPPC3 KIF7 NIN PARD6A BBS5 TUBA4A TMEM67 TEKT5 TMEM237 EXOC4 TCTN3 RFX3 STOML3 PDZD7 EVC NINL TEKT4 HSPA8 KIF24 BBS2 NME8 SSNA1 FAM161A PCM1 TRIM32 PLK1 TMEM138 CEP104 DYNC2I1 PTCH1 KIF3C TRIP11 GLI2 SMO FLNA ADGRV1 CNGA2 GSK3B XPNPEP3 DRC4 ALMS1 BBS10 RSPH4A NUP62 NME7 MAK STIL WDR35 EXOC3 OCRL WDR19 C2CD3 INVS NUP93 CCDC39 USH1G CEP164 B9D2 PAFAH1B1 PACRG TUBGCP2 MKS1 PTPDC1 NEK8 PKD1 BBS4 CNGA4 TEKT2 IFT88 IFT122 TULP1 TTBK2 FUZ CC2D2A PDE6D DISC1 NOTO STK36 TUBGCP4 IFT20 NME5 TMEM216 TTC23 PKHD1 EXOC6B NPHP1 RPGRIP1 IFT80 NUP214 CEP89 MCHR1 CCDC40 POC1A SCLT1 TTC29 CEP97 TOPORS CPAP DYNC2H1 RILPL1 IFT74 CEP290 RPGR TRAPPC10 DNAI4 KIF3B NUP37 DRD5 DNAAF1 INTU HAP1 TUBA1C ORC1 FBF1 HYLS1 RPGRIP1L BBS9 RAB17 IFT43 IFT172 FOXJ1 DNALI1 TULP3 TUBA1A DRD2

Column: Table_2.XLSX-Sheet1-human_gene_name
Caption: cone photoreceptor cells (Sharon et al., 2002; Corbo et al., 2007; Figure 2A and **Supplementary Table 2**)  Transcript abundance estimates in transcripts per kilobase of exon per million reads mapped (TPKM) for 47 cone photoreceptor genes in all repeats of starved and unstarved 661W cells and hTERT-RPE1 cells  Click here for additional data file
Genes (41): CRX OLFM1 RTN4 CNGA3 TCTA CASP7 PCDH15 ENPP5 BUB1B ELOVL2 PYGM AMPD2 GLO1 EPB41L1 GNB3 KCNE2 SMUG1 RXRG RPE65 OPN1MW DGKD ARR3 CABP5 GNAT2 ADRB1 THRB ABCA4 OSGEP RHO CCDC136 PDE6H NRL CLTB PDE6C NR2E3 CRB1 CNGB3 ECE1 OTOP3 GNGT2 OPN1SW
